Paper: PMC6260722
Source: Rummagene, which extracts columns of genes from supplementary tables. Genes are given as human symbols even where the study used another organism, and not in the table's order.

Column: 13059_2018_1576_MOESM10_ESM.xlsx-Sheet1-DMSO_BT159_Mitosis_genes
Caption: gene expression values of a panel of mitosis-related genes (n = 29, Additional file **10**)  Table S9. List of mitosis related genes correlating with mass in DMSO treated BT159 GBM cells. Genes from the “mitosis” gene ontology term that showed a significant positive correlation with cell mass in the DMSO treated BT159 GBM cells (n = 29 genes, as described in Additional file 1: Figure S4) were used to construct this gene list. (XLSX 8 kb)
Genes (29): CDC25C, CENPE, PKMYT1, UBE2C, AURKA, ESPL1, KIF11, ZWINT, BUB1B, KIF15, CIT, MAD2L2, KIF22, SUGT1, NUMA1, NUSAP1, BUB1, MAD2L1, NCAPH, ANLN, CDC16, NDC80, KIF2C, CCNA2, KNTC1, TTK, CDCA5, TPX2, PDS5B
